Paper: PMC11755120
Gene lists read by software from the paper's tables and supplementary files (Rummagene). Names were converted to human gene symbols, whatever the organism studied; row order is not kept.

Column: ACR2-7-e11785-s003.docx-1-Marker
Genes (7): CD14 CD19 CD4 CD8A IL7R NCAM1 PTPRC

Column: ACR2-7-e11785-s003.docx-2-Marker
Genes (8): CCR6 CCR7 CD14 CD19 CD4 CXCR3 CXCR5 IL7R
